Paper: PMC6296571
Gene lists read by software from the paper's tables and supplementary files (Rummagene). Names were converted to human gene symbols, whatever the organism studied; row order is not kept.

Column: main.nxml--Members_of_complex_except_disease_gene
Caption: the same pathway are functionally more similar than those belonging to different pathways [35]. **Table 2**  Pathway associated with each member of Alzheimer associated complexesPSENENAPH1ATMED2TMED10TOMM22TOMM7TOMM40
Genes (5): APH1A, TOMM7, TMED2, TMED10, TOMM22

Column: main.nxml--Complex_members
Genes (7): TMED10, TMED2, PSENEN, TOMM40, TOMM7, APH1A, TOMM22
